Source: Rummagene, which extracts columns of genes from supplementary tables. Genes are given as human symbols even where the study used another organism, and not in the table's order.

Genes (155): GCHFR, FOXRED2, GATD3, CDH13, SLC39A6, ELK1, SLC39A9, MAPK8IP2, RAB26, NAPG, CELF5, GABRA5, XKR7, NT5DC3, YPEL2, IRS2, MMP15, CNKSR2, ZNF324, PITPNB, RAB27B, CRABP1, VAPB, SCAF1, GAS7, MOV10L1, EDC4, CES3, ZDHHC15, CCNF, PEX26, ZFP64, NALF1, SYN1, ZSCAN5A, FGF22, MPPED1, RNF24, EPB41L3, TEX29, FAM171A2, FXR2, LRRC49, HEATR3, PI4KA, RAB3A, TMUB2, CASK, FLYWCH1, RHOV, CHODL, TP53TG3D, ARG2, RDH13, ALOX12B, PCSK2, ATRX, SAMD15, B3GNT4, CLDN6, SLC27A2, LASP1NB, DRG1, LZTS3, ZBTB7A, AP1S2, KLHL26, KDM8, PLD6, HEXIM2, RSPO4, SOCS7, GEMIN4, GPX2, CDC25B, RASL10B, SLC26A11, NHS, SLC9A6, RRP1B, ZNF154, DTWD1, ANGPTL6, PANX2, TRMT2B, SEZ6L, MRM3, VPS18, EFTUD2, TUBG1, IDH3A, ACE, MPP3, TOM1L1, AR, ADRA1D, ARHGEF9, DYRK1B, UBE2O, ADAM11, KREMEN1, PORCN, EIF5, PPM1F, BMERB1, SHFL, AFF2, TUBGCP4, MPP1, SPC24, RGS6, EPN1, PCBP3, TOMM40, FAAP24, ZNF630, HEMK2, LYSMD4, TIAM1, NOB1, FMNL1, ASB12, ZNF829, CRB3, KPNA2, SIRAL2, RAD23A, TMSB15A, ZNF174, AKAP1, GRK3, RTL6, MMP24, PPP1R37, ZNF57, ITPKA, ZC4H2, FBXW9, KCNG1, INO80C, DPF1, KCNG2, CIAPIN1, NIPSNAP1, NTHL1, SMPD3, MEGF8, SACK1G, FBXO31, STK35, BEX1, RANGAP1, DESI1, PARVB, G6PC3
Column: elife-70779-fig8-data2.xlsx-Raw_enrichment_results-Unnamed_1414
Caption: of the adjusted p-value of each term. See also Figure 8—source data 1 and **Figure 8—source data 2**  Enrichment results of the genes in the consensus module (colored ‘turquoise’)

Genes (155): BRCC3, EXOSC6, KCTD17, FMNL1, CATSPERG, ACTN1, RASL10A, EIF4ENIF1, ADRA1D, PJA1, MEIOC, ICAM5, CHRNA5, NCAM2, KREMEN2, TMEM185A, GGNBP2, DCAF4, CREB3L3, GTSE1, TOX3, ZNF630, ATP9A, MAP3K10, DDX3Y, PTPRA, BFSP1, DNAJA4, KCNH6, MEI1, RAI2, MAP3K14, ZFP90, PRNP, TRMT61A, CHAC1, GNAL, ZC3H7B, NF2, G6PC3, GLOD4, SOX1, SCO1, ZNF213, ARSG, VPS18, ARHGEF7, PLEKHD1, NECAB2, DENND6B, HSP90B1, PPP1R12C, ZNF582, SLC39A6, ZSCAN5B, TIMM22, ENDOV, AMER1, PKD1, TMEM200C, GPATCH1, MCF2, ZNF77, NUP50, GABPB1, RAB3D, CFAP20, HDAC5, ELK1, LTK, SLC66A2, DRP2, PALM, TCEAL1, CYP24A1, COL6A1, SHANK3, EBP, EPOP, EPX, SPAG4, PDE4C, SULT4A1, ABCC1, ZNF597, RAB15, CLTC, PLXDC1, AP5S1, KREMEN1, SHBG, VPS33A, CFAP410, RUNDC3A, XRCC1, DDX28, LIG4, ZNF585A, KRABD4, AKAP10, ANGPTL6, PDXK, ASPHD2, RTL6, TBC1D25, VPS35, ALOXE3, THAP10, GABRG3, RHOV, IER2, TM9SF4, FLCN, TNPO2, SLC27A2, TMEM191B, ACBD4, TMEM74B, CASKIN1, AHSA1, ZNF280B, CCT8, SNAP29, MAGEE2, ZBTB45, HLF, CERS3, POLR2C, TP53BP1, CYGB, MOCOS, ZC4H2, CPT1C, ZNF671, CLPTM1, FZR1, HUNK, PANX2, NALF2, CES4A, BLOC1S3, RBBP7, TUBG2, SEZ6L, DNAAF9, PGK1, TEDC2, SBK1, JPH3, EDN3, ST8SIA3, KLHL34, TUBB4A, CRTC1, ARMCX5
Column: elife-70779-fig8-data2.xlsx-Raw_enrichment_results-Unnamed_1415
Caption: of the adjusted p-value of each term. See also Figure 8—source data 1 and **Figure 8—source data 2**  Enrichment results of the genes in the consensus module (colored ‘turquoise’)

Genes (156): RAB26, MARK4, PNPLA3, SREBF2, HDAC5, TEX29, NALF2, ZNF667, ARMCX2, SLC23A2, ESRP2, MCOLN1, GPRASP2, HEXIM2, NOMO3, ZNF587B, DBF4B, RPGRIP1L, RPAP1, FTSJ1, ZCCHC3, HPS4, SUMO3, SYT5, GALNT16, POLR3F, GLT8D2, VPS18, NUP50, FTCD, TBC1D25, CRK, CCR10, HDX, CRABP1, SULT1A1, MAGEE1, ASB12, MXRA7, BAG5, ZGLP1, PTCHD1, DMXL2, MRM3, CHP1, ZNF263, WDR88, TLE6, SLC38A8, CCDC47, MAPK8IP2, ORC6, MAP2K4, FKBP1A, TTC9B, ELAVL3, PIP4K2B, P2RX6, MMD, CABP7, ALKBH1, ARHGAP28, ZNF582, CD99L2, SLC9A5, ASB16, ENTREP2, ZFYVE1, GEMIN7, CSNK2A2, ASB7, DLG3, CDH3, ICAM5, MOCOS, RBM12, F7, IRGQ, PKMYT1, SLC9A7, RBFA, DOK4, RTBDN, SCML2, ADAMTS5, SIRAL2, PNPLA5, LSM14B, APBA2, GATD3, TSPOAP1, HOMER3, CA4, RAB39B, CRHR1, REPS2, SSTR2, FHOD3, DHRS11, MAP1A, DGCR6, TBC1D22A, SSBP4, RASL10A, PIP5K1C, AARS1, IRS2, DENR, MFSD12, PIM2, HES7, CHMP1B, ANKRD24, MED9, PANK2, ZSCAN5A, CACNA1A, RSPH14, EFNB3, TBC1D24, TMPRSS6, PISD, MISP, AR, ZNF875, GRIK1, MAP3K14, KIF3B, USP22, CHRNA3, MIS18A, NEFH, ABR, LZTS3, ATRN, NR2E3, CCDC177, MLST8, TEF, NEDD4L, CBLN4, STAC2, ZFP64, GPHN, CHAC1, HEXIM1, IFT38, NPTX1, SBF1, GABPB1, GGN, AFF2, AP2A1, PLCXD1, FAM171A2, KLHDC4
Column: elife-70779-fig8-data2.xlsx-Raw_enrichment_results-Unnamed_1416
Caption: of the adjusted p-value of each term. See also Figure 8—source data 1 and **Figure 8—source data 2**  Enrichment results of the genes in the consensus module (colored ‘turquoise’)

Genes (155): AIRE, CRK, AP1B1, GABRQ, ADNP2, HROB, ZFP28, NOG, VAC14, SHANK3, CYP24A1, SPPL2C, PITPNB, APOOL, CSDC2, ZNF106, KCNN4, PPP1R37, ASMTL, ABR, HDIP1, MFSD11, LRRC36, MPPE1, RAI1, LRP3, CAPN12, CNTNAP1, GPRASP3, TMUB2, CDS2, ATF5, NRSN2, TXNRD1, ZMYM3, MAST1, CAMSAP3, CDKL5, CHRNA3, MEIOC, CRHR1, RNF215, TMEM191C, SLC43A2, ADPRHL1, CTU2, PLA2G15, SSTR3, BAIAP2, ATP6V0C, RTF1, GINS3, FDX2, RRP7A, ZGLP1, ZNF711, PGP, ACOT9, TMLHE, CASKIN1, EIF3C, CLDN6, ELL, BCR, CCNP, IL11, PTPRM, SLC24A3, ENTREP2, MN1, SIRPB1, CHP1, ZNF582, DDRGK1, PCNT, ARHGEF7, ARMC6, SIRAL2, FHOD3, ZNF653, RAB9B, GRIPAP1, DNMT3B, RNF152, EIF2S1, MBTPS1, HEXIM2, TM2D3, CCDC62, SOX1, MAPK8IP2, NF2, LYSMD2, ZSWIM4, USP11, TNFRSF13C, TIAM1, EPB41L1, ZNF814, FTO, MTMR4, NEUROD2, WDR13, NRXN3, ADAM11, SHD, SS18L1, CHD3, TIGD7, COG1, DLG3, RNF24, PORCN, SLC39A9, SLX9, HEMK2, PLPPR3, NALF2, NHS, DGCR2, MATK, GTSE1, ZNF667, SAMM50, KCNJ12, LASP1, FMNL1, KATNB1, NLRC3, ARHGAP44, AURKA, MRM1, CHAC1, TANGO6, NSMCE3, CELF4, RIOX1, APPBP2, ADISSP, ERCC2, SENP8, PPIP5K1, RASGRF1, SLC8A3, DMXL2, TLE5, LRRC37A3, ZNF569, DEPDC5, TMEM185A, TAFA5, VAMP2, ZC4H2, PPP1R13B, URB1
Column: elife-70779-fig8-data2.xlsx-Raw_enrichment_results-Unnamed_1417
Caption: of the adjusted p-value of each term. See also Figure 8—source data 1 and **Figure 8—source data 2**  Enrichment results of the genes in the consensus module (colored ‘turquoise’)

Genes (158): ZCCHC18, ZMYM3, USB1, SIRPA, BOLA2, RNPS1, RGS9, F7, PLEKHD1, TRMT6, PRKACA, LYPD5, PGAP3, ZNF470, RWDD2B, RTF1, RAB12, CHGB, MGAT5B, CLTCL1, PTGES3L, GARIN5A, BCAS3, PVALEF, UBE2L3, NDRG4, TEX29, CDT1, DIAPH2, SEC14L4, CFAP410, GID4, DGKE, NOS2, ZNF441, RAI2, SEPTIN3, DCUN1D2, ZFR2, GTSE1, PLCXD1, ACOT4, PDE4A, PNMA3, KCNAB3, TMUB2, STS, PACSIN2, AR, SEL1L, TMED3, ZFP28, SLC43A2, DESI1, PLXDC1, TMEM121B, CELF4, MAP3K14, DLG3, TCEAL1, TMOD2, NSMCE3, ANKRD34C, TMEM229B, CERK, YWHAH, SLC25A42, AFG3L2, ADARB1, SYP, PFAS, PIM2, FARSA, SHANK3, HSDL1, NONO, GOLGA8H, NDRG3, HAS3, ELFN2, CDC25B, ZNF41, CHP1, EID3, LRRC37A, BECN1, ARHGDIG, ARK2N, HUNK, CD99L2, ZNF711, EBP, ALG12, GPRASP1, SNAPC2, ATXN7L3, POLR1G, PARP6, HNRNPL, CRNKL1, CSTF1, NETO2, MED16, ADAM11, GPI, EFTUD2, RELCH, REX1BD, PDK3, NKPD1, PDPK1, ZNF174, SLC2A11, SLX4, ACACA, LRRC57, HSD11B2, SHISAL1, NECAB3, TRIB3, ABCB9, DOK5, ZNF628, MLST8, PLD3, FMNL1, ARL17A, XBP1, CABLES2, CKMT1B, DNAAF9, MPND, ZSCAN1, TDRD9, BICDL2, PPM1E, SLC7A6, ZNF286A, NPIPA9, LYSMD2, C2CD4C, CALB2, GNAO1, ZNF667, ADRA1D, TCP10L, GNA11, ITPKA, ZNF570, MED6, CRK, SPRY3, CABP7, PITPNB, RAB37, EIF1AX, NEFH, RILP
Column: elife-70779-fig8-data2.xlsx-Raw_enrichment_results-Unnamed_1418
Caption: of the adjusted p-value of each term. See also Figure 8—source data 1 and **Figure 8—source data 2**  Enrichment results of the genes in the consensus module (colored ‘turquoise’)

Genes (155): MCAT, LTK, TBC1D25, TMED3, GID8, RANGRF, AP1B1, TRAP1, ZNF181, ZG16B, NUP50, CBFA2T3, CDKL5, ARK2C, ITFG1, PNMA1, ARK2N, ZNF597, GPRASP2, SOX1, PRNP, DRG2, SLC35E4, ZNF563, RAD23A, ITPKA, MAP3K14, CELF5, ZNF222, PRMT7, BMP2, ADGRL1, HIPK4, YPEL1, RUNDC3A, CCDC106, HAUS2, ACBD4, PGP, THOC5, SREBF2, NOPCHAP1, ASMTL, FLRT2, TMEM59L, LEO1, ZFP28, MSL1, KLK5, CCDC177, CHRNA7, ATP6V0D1, CRHR1, RUNDC1, RTF1, STAC2, PDXP, GAS6, ARG2, PITPNM2, RTL5, RAB9B, KCTD2, TMEM97, CDKN2D, AP5S1, PCBP3, PABPC1L2B, ZMYM3, AMFR, RILP, PHLPP2, RPA1, ATRN, ALOX12B, CBLN4, EXOC3L2, TRMT6, RADX, PCDH19, INSM1, PRRG3, TCF20, GOT2, PNMA6A, CABIN1, RFPL2, NOP56, ZSCAN18, ASPG, SEH1L, CCT8, TK1, LANCL3, CSNK2A1, TNFRSF11A, CHTF8, PJA1, ATCAY, RAE1, SEPTIN5, MAP1LC3A, RTL6, TTC19, DIAPH2, PGAP6, WNT3, MOV10L1, UBXN6, PTGES3L, SMIM17, TBC1D22A, SMG8, SYN1, MTCL1, ZNF213, TLK2, TMOD2, CKMT1A, AKAP1, SRC, SULT1A4, SHC2, ARHGDIA, ACR, ARL17A, SLC43A2, CELF6, ADPRHL1, FBXO27, MMP15, XBP1, SUMO3, R3HDM4, SHROOM2, FOSB, NMT1, GOLGA8H, TADA2A, ABCA3, ADAD2, SYNJ1, CACNA1F, ELAVL1, ZNF793, CACNG5, MINAR1, TUBA8, RNF215, OTUD5, BORCS8, ZFY, RPS6KA3, URB1, TTC9
Column: elife-70779-fig8-data2.xlsx-Raw_enrichment_results-Unnamed_1419
Caption: of the adjusted p-value of each term. See also Figure 8—source data 1 and **Figure 8—source data 2**  Enrichment results of the genes in the consensus module (colored ‘turquoise’)

Genes (157): LEO1, FRMPD3, ADCY9, ZNF263, ZNF317, MADCAM1, KLHL26, EPN1, EEF2, SLC23A2, RUNDC1, NPIPB12, RPAP1, ZNF540, CDH7, FZR1, UTP4, CACNG4, NEFH, MAFG, RALBP1, GSS, ARIH1, PGBD4, ARNT2, AURKA, WDR76, CYB561, PDHA1, KISS1R, RILP, TMEM179, GCAT, MAP3K9, NMRK2, VMA12, CENPV, WFDC1, KLK10, RNPS1, CSTF2, MAPT, CCNF, DCUN1D2, SLC8A3, FBXL20, LRFN1, YPEL2, C12orf75, COL6A1, HCCS, F7, ASMT, CNKSR2, ELK1, CRHR1, IFT38, CDH8, PMEPA1, PABPC1L2A, RDH11, TMEM62, TCF20, NUP50, MAPK6, SYNJ1, FXYD7, NCAN, THUMPD1, WNT3, GNB1L, ARK2C, CTCF, HEXIM1, ACBD4, CARM1, GPRASP3, TMEM191B, ZNF410, GTSE1, EPX, SMPD3, ADORA2A, FBXW9, CFAP20, SLC1A6, LARGE1, MAPK1, WDR13, RAPGEFL1, RPRML, RPA1, NUP93, IFNAR1, ARMC7, ZNF470, WDR45, NACC1, FAM171A2, TIPE1, ZNF304, SPATA2L, RTN4RL1, ZCCHC18, ST8SIA5, NONO, NAPB, PPP1R3F, GALC, CDC25B, KREMEN1, NALF2, SPTBN4, TAFA5, CHAMP1, ASMTL, ITPKA, BLCAP, PHKB, DRP2, XK, NIPSNAP1, MTRFR, ZNF835, FLYWCH1, SEC14L4, MYO15A, OSBP2, PGS1, RNMT, PNMA3, ADARB1, PTPRA, MARK4, ZNF229, EEF1A2, ZNF329, RTN2, RRP7A, DUSP14, NDEL1, SRXN1, DENND6B, LRRN4, SULT4A1, ZNF821, TMX4, LTK, TIAM1, OTUD7A, ALOXE3, PNMA6F, PANK2, PIGQ, VAT1, MINAR1, CITED1
Column: elife-70779-fig8-data2.xlsx-Raw_enrichment_results-Unnamed_1420
Caption: of the adjusted p-value of each term. See also Figure 8—source data 1 and **Figure 8—source data 2**  Enrichment results of the genes in the consensus module (colored ‘turquoise’)

Genes (156): PCBP3, NUAK1, SH3KBP1, CARMIL2, PCNT, DNAJC5, CACNA1A, ARL2BP, TMX3, RPAP1, SLC35A2, ASMT, PSMD12, PEG3, BCL2L10, NIP7, LRRC37A, RTL5, DLG3, PPP1R3F, PANK2, RPRML, PACSIN2, PCSK1N, CSNK2A2, SBNO1, NLGN4X, PSMD7, POLRMT, PRRT2, NLRC3, CORO7, MEAK7, CEP170B, CERK, LDAF1, CRTC1, RAB40C, ADPRHL1, TOM1, PNPLA5, GALR3, RTL10, SGSM1, ARNT2, TINCR, FAM161B, DHX40, ABCA3, CEMIP, GTSE1, DNAJC28, SYNDIG1, OPA3, LTK, VPS39, BEX1, PPM1F, MEIOC, PABPC1L2B, ACTN1, HDHD2, TIGD7, SNAP25, MSL3, GAS6, VSTM2L, ZNF180, RPA1, CCNDBP1, ZNF426, ZNF835, SPIRE2, TSC22D3, RNF24, RNF43, SBF1, ERCC2, YIPF2, ZFP90, PNMA6A, VAT1, MYADML2, TNPO2, ADAM20, ST8SIA5, ZNF749, SLC12A6, SOCS7, RTN4RL1, PARP2, POLR2E, FMNL1, HUNK, BEAN1, MBTPS2, MIEF2, NEUROD2, IGLON5, RASL10A, MYH10, ZBTB7A, YJEFN3, PIP5K1C, SARM1, RNF128, SPATA7, BBS4, LTBP4, SIPA1L1, AKAP8, SLC16A2, UPB1, WIPF2, VAPA, LZTS3, HEXIM2, TIMP2, GLA, PLD6, SEC14L6, LONP2, MMP24OS, ZFP92, DDX3Y, CDS2, BMP2, SELENOV, KIRREL2, DPH1, JPT1, DGCR6, NF2, DYNLT3, KREMEN2, TIMM8A, CHRNA7, TEDC2, NBR1, ZNF544, USP27X, FTSJ1, FAM110A, ZSCAN5B, KPNB1, HES7, MAPK6, ZNF519, RRP7A, CSTF1, THOC5, ACE, ALG12, TRIM69, RAB22A, DRG1
Column: elife-70779-fig8-data2.xlsx-Raw_enrichment_results-Unnamed_1421
Caption: of the adjusted p-value of each term. See also Figure 8—source data 1 and **Figure 8—source data 2**  Enrichment results of the genes in the consensus module (colored ‘turquoise’)

Genes (155): DCUN1D2, PNMA6F, RTBDN, ESCO1, ZSCAN29, CDC6, TTLL12, DOK6, ZNF549, ANKRD54, CHGB, COQ6, ZNF649, SLC35A2, MIS18A, DDX55, TIMM29, ZNF280B, TERF2, NIPSNAP1, ARL17A, MTMR4, TVP23B, TTC8, GNAS, ZNF512B, SGSM1, EIF4ENIF1, TSPAN7, QPCTL, TBKBP1, PACSIN2, ATP2B3, RCVRN, DGCR2, PIM2, RPAP1, PORCN, PNPLA3, PALM3, HOMER3, TCF25, CLTC, IL17RA, NEFH, KCNH6, TBC1D22A, PRPS2, ARVCF, MMP24, NEXMIF, CTIF, APMAP, VAMP2, LPCAT4, ACSL4, GRK3, RGS6, CMTM1, PVR, ISM1, SLC16A2, HDHD2, NOTUM, EIF1AX, SAFB, STARD5, GGA3, FMNL1, RSPO4, SLX4, GALNT16, TAFA5, N4BP1, USP10, NPEPPS, DPH1, SORD, GART, GNAL, CREB3L3, CLCN5, PEG3, PSMC4, WIZ, MED6, CBARP, ZMYM3, ACOT9, HCN4, CX3CL1, ZNF562, NUMBL, CEMIP, TBC1D24, FOXRED2, DNAJA3, SLC23A2, GLG1, KPNA2, RTN4RL1, COL6A1, POLR3B, CANT1, TMX4, MAP3K14, PABPC1L2B, PKMYT1, CCNF, GNB5, ZNF106, AHNAK2, EPOP, OR2C1, TMSB4Y, LRFN3, FOSB, NUDT10, PBX4, ZSCAN5A, TTI1, FGF22, PGAP3, CDH3, SGSM2, DDRGK1, SEZ6L2, CABP7, PANX2, MATK, DBF4B, ADRA1D, ADAM11, GLA, BCL2L10, VPS39, ZNF749, KLHL33, GINS3, STS, CRYM, MOV10L1, SLC35E4, TCEAL1, PARD6A, FLCN, RHBDL1, DPF1, MAPK8IP2, ARL4D, PGBD4, BEX5, ZSCAN22, RAE1, CHAMP1
Column: elife-70779-fig8-data2.xlsx-Raw_enrichment_results-Unnamed_1422
Caption: of the adjusted p-value of each term. See also Figure 8—source data 1 and **Figure 8—source data 2**  Enrichment results of the genes in the consensus module (colored ‘turquoise’)

Genes (154): TMEM121B, KIAA0513, ZFR2, SLC5A3, PTCHD1, BMP2, GAS6, TAFA5, SEZ6L, PIN1, LRRC57, TRIM37, DUSP3, NUDT10, PISD, CCDC92, EGLN2, TLNRD1, WDR24, GFOD2, ANKRD24, GOT2, PALM, FTCD, PRKACA, FARSA, EDN3, ATP2B3, KRT23, SPAG4, EFNA2, NF2, RMC1, SLC39A9, RAC3, ZNF174, MYO5A, PIP4K2B, ALG12, SLC32A1, PIGS, WNT3, CCDC157, AP1S2, NONO, TUBGCP4, GRB2, NPTN, CHGB, DMWD, SAMD10, PIM2, NDUFAF5, RTTN, TANGO6, CBLN1, TANGO2, MAGED1, HSD11B1L, RTL9, CTIF, LIN52, EIF2S3, AP1M1, MAGEE1, ARMCX1, PAK3, GJD2, CIAPIN1, ZNF416, ATP6V0C, PTRH2, ZNF584, NSF, MPPED1, RTN2, KCND1, EFTUD2, TRAP1, NLGN4Y, CHMP1B, RAB22A, PIP4P1, ZNRF1, GRK3, CDIP1, ZNF772, EIF4ENIF1, EBP, CABP7, PSMD3, GNB5, SMARCA4, ZNF93, TMEM74B, KCTD17, SYNE4, SLC16A8, TEDC2, DCAF4, RIC8B, ZNF546, SUGP2, GAS7, NEXMIF, ZNF304, TTC5, ZNF582, ARSG, KPNB1, CCDC47, NUP50, DENND6B, ENTPD6, RSPH14, PNCK, TTC9, MRPL10, RBFOX3, TOMM40, B9D1, CATSPERG, SHROOM2, SLC12A6, VPS39, URB1, PANX2, MEX3B, DNAAF9, NOB1, MAP3K14, TMSB15A, SHANK3, RANGRF, DYM, PLCB1, ATP6AP2, CMTM4, MED9, PDZD9, DUOX2, JAG2, MC1R, MNT, CLDN6, CLTCL1, PABPC1L2A, PRNP, MCAT, KCTD13, TDP1, CRHR1, SGSM2, ZNF615
Column: elife-70779-fig8-data2.xlsx-Raw_enrichment_results-Unnamed_1423
Caption: of the adjusted p-value of each term. See also Figure 8—source data 1 and **Figure 8—source data 2**  Enrichment results of the genes in the consensus module (colored ‘turquoise’)

Genes (154): OPA3, CHAMP1, ADISSP, CBX8, SLC23A2, SPPL2C, TBC1D25, NHSL2, TMPRSS6, MYH10, RAI1, SSTR2, MPP3, TUBB3, RNF112, SEPTIN5, FBXL16, KDM5D, GH1, ZNF682, STARD5, KRT17, KRABD4, MAP3K10, VAPB, DCX, HPS4, ZNF597, PNCK, ZNF132, TTLL12, ACTR5, ARMC6, ATRX, TUBA8, APPBP2, PDZD4, CRHR1, FKBP1A, TBKBP1, DOC2A, RBM12, LASP1, PLK5, ZCCHC18, MAP3K9, SEC14L6, SHD, SHF, ADCY9, GRIPAP1, MAGED4B, SP6, ADGRL1, MISP, TP53BP1, CD276, MYO5A, ZNF219, BFSP1, ATP1A3, TCP10L, MOV10L1, CALR, BICDL2, SCO1, ZIK1, MNT, SPATC1L, NMT1, RPRML, PGK1, DOK4, NUDT11, NUDT14, CA7, GGN, HEATR3, SIRAL2, HCCS, CABP7, OTUD5, MPPE1, PAK3, ADAT1, HAUS2, PLEKHD1, THAP11, SYNDIG1L, ZNF106, LSM14B, PDPK1, PSMC1, EXOSC6, PDK3, SULT4A1, ANKEF1, LONP1, PARP2, RAP1GAP2, ZNF74, LPCAT4, ZNF749, NEXMIF, SYAP1, ALKBH6, TBC1D24, PISD, GDPD1, CLCN4, CBLN2, ZNF416, PYGB, ABTB3, RNF215, MYO5B, SHFL, ATCAY, TMX4, CHAF1B, EPS15L1, TCEA2, MGRN1, EVPL, DENND6B, BAIAP2L2, DYM, EFL1, GPRASP1, PITPNB, GSE1, ACR, DUS1L, CDH8, TRMT6, WNT3, FAM222B, PRR14L, MAPK8IP2, EEF2K, CDIN1, GEMIN7, SPC24, ARMCX3, ZFYVE1, ACOT9, MYPOP, HAS3, MSL1, ARPP19, ZNF667, GNAZ, ANKRD29, ZNF610
Column: elife-70779-fig8-data2.xlsx-Raw_enrichment_results-Unnamed_1424
Caption: of the adjusted p-value of each term. See also Figure 8—source data 1 and **Figure 8—source data 2**  Enrichment results of the genes in the consensus module (colored ‘turquoise’)

Genes (153): ZNF772, L1CAM, TTC9B, IL13RA2, CHTF8, RAD23A, PNPO, LRRC37A2, RCVRN, TMEM184B, ATP6V0C, RAB3D, COG1, CALM1, PNPLA3, PNPLA5, PANX2, CLIP3, TOX3, SIRPB1, PDZD4, RIOX1, SLC47A1, TSPAN7, SCARF2, MAGEE1, FAM156A, REXO1, MYO5B, MPP2, SLC24A3, ARMCX2, SNAP25, GPRASP2, SEC14L4, SLC1A6, MEIS2, SCARB1, AFG3L2, TLCD3B, RPRML, BCAS3, BCR, PCNT, SPRED3, SLC25A42, RADX, WIPF2, GLYR1, GTSE1, TFE3, YPEL2, SUPT16H, SS18L1, ARPP19, ZG16B, NETO1, SIM2, TOM1L2, GNG13, INSYN1, MN1, MEX3B, GNAS, GJD2, RTL5, RBBP7, PLCB1, RPS6KA6, MSL3, NMRK2, LRRN4, SLC35E4, MAGED1, FASN, PHF20, TMEM62, IFNAR1, NOVA2, WDR13, DEPDC5, ZFP28, NKPD1, PAFAH1B1, EIF2S3, NANP, ZNF528, ZNF66, CDS2, PRDM4, PRR14L, ADPRM, CCDC177, RRAD, HLCS, SP6, GRIK5, SIPA1L1, LRRC57, AARS1, AFG2B, EDC4, LTBP2, ACBD4, RAP1GAP2, PLXDC1, OPRL1, MAP1A, VAT1L, ANGPTL6, DEF8, PPP1R16B, POLR3E, ASMTL, RNF215, PANK2, ZNF213, KLHL33, SCN4A, SLC9A7, SPPL2C, ARVCF, SSTR3, SLC35E1, FLOT2, CORO7, TMEM191B, KATNB1, IFT38, KPNB1, FSD1, DCX, HAP1, SHANK3, MLLT1, P2RX5, PLPPR3, MBD1, KCND1, UNC13C, XBP1, QPCTL, ZNF530, BTBD6, C16orf95, ZNF324B, GALR2, TTC5, PGK1, BEAN1, CPEB1, TTC39C, CBX4
Column: elife-70779-fig8-data2.xlsx-Raw_enrichment_results-Unnamed_1425
Caption: of the adjusted p-value of each term. See also Figure 8—source data 1 and **Figure 8—source data 2**  Enrichment results of the genes in the consensus module (colored ‘turquoise’)

Genes (154): DEDD2, DYRK1A, FRMPD4, ACR, DRG2, RAB37, PLPPR2, MPND, ATP6AP2, TBC1D16, HLCS, HRH3, ZNF430, GAS7, OSBP2, MAGED4B, CHGB, NACC1, MED26, KLHL10, PNPO, CACNA1H, CDK16, MAGIX, SIRPA, TBC1D22A, CAMKK1, SLC8A3, ANKEF1, TMEM191B, EFL1, NDUFAF5, RNF157, CDYL2, ZNF407, MCTS2, PGK1, PITPNB, ZNF551, NAA20, KLF16, PDXP, DDX28, DHRS13, ALDH1A2, PLD3, ASMT, DGCR6, USP22, SLC35E4, PNPLA3, KLHL13, GRIPAP1, AP3B2, BLOC1S3, RPS6KA6, YWHAH, DENND6B, DMWD, KPNB1, BEX5, SPRED1, L1CAM, STOML1, AREL1, ARL17A, ELAVL3, MAPK3, PPIP5K1, ZNF28, TBKBP1, LSM12, MBD1, ZNF263, HDX, IL34, SEC14L6, AKAP8, PLCXD1, AZU1, REPS2, KREMEN1, DHX40, PSPN, CCNDBP1, RGS9, RAP1GAP2, CACNB1, HAUS2, PARP2, TTC7B, PPP5C, PIP4P1, TRPC5, TANGO2, LRRC37A, P2RX5, ZGLP1, RGS6, TBC1D8B, CDIN1, NFE2L1, ZNF470, PDK3, GPRASP3, CEP76, HEXIM1, KCNJ4, LOC102724200, BMP2, METTL2A, CABYR, BRI3BP, RNF24, NAGPA, SLC9A5, ZNF134, DCC, KLHL22, EEF2, WSCD2, DNAJC28, MYZAP, NLRC3, CRIP2, UTP4, DNAJA3, GNAO1, PABPC1L2B, FBXO31, ZNF549, FLYWCH1, EDN3, MAP2K4, VPREB3, ZNF324, CMTM1, RAB2B, DLGAP4, SAMM50, CDC6, TSPYL2, BORCS8, ACOT4, ZNF382, PCSK1N, SLC30A4, CSNK1D, CDR2, CAPN12, DNASE1L1, USB1, SACK1D, PDPK1
Column: elife-70779-fig8-data2.xlsx-Raw_enrichment_results-Unnamed_1426
Caption: of the adjusted p-value of each term. See also Figure 8—source data 1 and **Figure 8—source data 2**  Enrichment results of the genes in the consensus module (colored ‘turquoise’)

Genes (155): RPS6KA5, SNAP25, NHS, ALDH1A2, RTL9, NDRG3, TIGD7, KRABD4, CPEB1, FOXK2, EIF4ENIF1, CABIN1, DCC, ARHGAP44, ZG16B, ZNF219, ARSL, PPP6R2, DGCR6, CALM3, CAMKK1, LRRC36, G6PC3, SLC35A2, JOSD1, ATP2A3, ATP6AP1, ESRP2, KRT222, PABPC1L2A, KCNJ6, TMSB15A, DCAF4, OSBP2, ACYP1, P2RX5, NUP50, PI4KA, RFPL2, VAC14, CKMT1B, MMP15, LSM14B, HEXIM2, TMEM38A, TSLIG3B, ZNF551, TAFA5, PNMA1, SMIM17, UBXN6, HS3ST2, CSNK1G2, HTR2C, TTC3, SGSH, KLHL33, IER2, FADS6, CACNG5, SEZ6, SART3, ISLR2, HIPK4, TOX4, ZNF468, CDIP1, CIC, KCNJ12, AMFR, ZBTB45, MED16, NCAN, ASMTL, SEH1L, SAMM50, PRNP, DBNDD1, TRMT6, CLTC, PRDM15, HDX, RPS6KA6, TMX4, MBD2, ZNF416, ZSCAN29, ZNF48, TMEM62, ERCC2, WIZ, MEIS2, MAP2K4, ELAVL3, CENPN, TFE3, ZNF711, TBKBP1, TEDC1, ANKRD54, TAF4B, ADAM21, ALG1, FAM156A, XK, CMTM4, PDYN, DGCR2, SBF1, ZNF829, TLK2, FBXO27, TPX2, HOMER2, ARL17A, ZNF154, GID8, PTPRT, SLC25A23, WDR44, PTGR3, PRPS2, RTN4R, ZNF41, ZNF714, ZNF653, STAC2, SLX4, UBE2Z, RASL10A, MRPL10, SLC35E4, JPH3, FGD1, RBM11, NSF, KREMEN2, MYO15A, AACS, MYPOP, ACLY, NIP7, DUT, SYP, TPSB2, ZBTB7A, PRR15L, RORA, MACROD2, INSM1, BEX1, FDX2, XBP1, SYN3, PRPSAP1
Column: elife-70779-fig8-data2.xlsx-Raw_enrichment_results-Unnamed_1427
Caption: of the adjusted p-value of each term. See also Figure 8—source data 1 and **Figure 8—source data 2**  Enrichment results of the genes in the consensus module (colored ‘turquoise’)

Genes (156): METTL22, DIAPH2, CCNDBP1, REM2, HDX, TRMT2B, NSF, SUPT16H, SRSF6, ZNF570, SHISAL1, ZNF410, ECSIT, POLR1G, BLCAP, KCTD2, PLA2G15, KCNJ4, SYN1, PPP1R3F, TMC2, ARSL, STS, SNAP29, LIPC, ADAM20, PHOSPHO1, RASGRP1, NOS2, CSNK2A2, GDI1, PDE4A, PAK3, ARMCX5, ISM1, ZFYVE1, DOC2B, MAPK8IP2, AP1M1, FLYWCH1, MBD2, CA7, SHANK3, SEMA6B, KLHL13, ZNF845, ESRRB, RNMT, SIN3B, ZCCHC12, ZNF304, CAMKK1, OSBP2, SPTBN4, GALR1, TRAPPC2, B3GALT5, MGRN1, SPRED1, XKR7, NEFH, FBXL20, MIEF2, NUDT21, ZNF653, NIPA2, CYP1A1, PIM2, INPP5J, SLC37A1, RAB40B, PIP4P1, SP6, DACT3, SCML2, GIT1, YWHAH, CACNG4, HAPLN4, WNT3, SS18L1, BTBD2, CALB2, COPS2, ARHGAP44, FMNL1, CORO1C, MAGED2, CMIP, ZNF385C, ZNF208, KRT23, GTSE1, KLHDC4, ATP2A3, R3HDM4, ANKRD24, AP3B2, ST8SIA3, TSPYL2, KREMEN1, TIPE1, TRAP1, HSD11B2, SLC26A11, NOVA2, CLTCL1, NLGN4X, PKMYT1, BTBD1, TPM1, TIMM50, ZIK1, UBE2G1, ZNF671, TUBGCP4, PAFAH1B3, ALG12, KCTD1, CRB3, CCDC120, PTRH2, DGCR2, NRIP1, LRRN4, NPTXR, FLRT3, UBE2I, TMEM132B, NOB1, ZNF689, UBE2O, TOM1, USP11, NAPB, GPR68, CHIC1, ADORA2A, COX10, CYB561, NRSN2, ZNF174, ZNF154, CDS2, HDAC5, LARGE1, CACNA1A, KCNJ6, NFE2L1, KLHL22, PLCB1, CKMT1A, CHRNA4, TCEAL1, TSPAN7, USP31
Column: elife-70779-fig8-data2.xlsx-Raw_enrichment_results-Unnamed_1428
Caption: of the adjusted p-value of each term. See also Figure 8—source data 1 and **Figure 8—source data 2**  Enrichment results of the genes in the consensus module (colored ‘turquoise’)

Genes (154): TP53BP1, HROB, TMEM191C, PNPO, TTC9, WDR4, SIPA1L3, ABAT, NPTX1, USP27X, NLK, RBBP7, ZNF814, SHANK3, ZNF671, PRDM15, RASD2, STRN4, NDUFAF5, PI4KA, ZSCAN29, NEUROD2, RPRML, TM6SF2, TUBGCP5, UBL4A, UBE2Z, BMP2, TMEM35A, THOC5, OGFOD1, KIF3B, EXOSC6, BAIAP3, UBE2G1, CBX6, CLTCL1, ACE, ZNF441, NOP56, GALK2, CLDN6, FAM161B, CLCN4, FSIP1, SHD, TRPC5, DYRK1B, ATP6AP2, ELAC2, ZNF219, ZSWIM4, CYGB, SPNS2, JOSD1, RPH3AL, PRR19, CDKL5, UPB1, TSLIG3B, FOSB, PCSK2, KCNG2, ZSCAN2, ARMC7, ZNF331, PGRMC1, MAP3K14, ZNF597, DRG1, ESCO1, WNK3, OCEL1, ATP2A3, TMEM132C, SYN3, WDR76, NNAT, RRAD, KISS1R, HOMER2, TBCD, GNB1L, PLCB4, LMAN1L, TUBB4A, TVP23B, STS, TRMT6, RAB27B, CCDC88C, GPRASP1, GLYR1, ASMTL, NF1, ZNF91, SLC16A2, IGSF5, RASL10A, ZNF711, CDKN2D, EARS2, GINS3, RAB2B, CA12, PTPRS, AP1S2, SLC38A8, HS3ST3B1, IRF2BPL, CHODL, PHLPP2, CACNG1, IGFL4, ZNF749, RIOX1, ELK1, ATP6V0D1, SLC7A6, RBM23, KREMEN2, CA4, CDH2, CFAP119, ECSIT, RTL6, ADCY9, MAGEH1, SVOP, CABLES2, WDR45, KRT17, MOV10L1, LTBP4, L3MBTL1, ZNF41, KCNQ2, CRHR1, OTUD5, SYNDIG1, NEDD4L, AP3D1, WDR44, TRIB3, TIPE1, RORA, TAFA5, CDT1, EPS15L1, ZNF530, NXPH3, KCNH4, ARSF, PCDH19
Column: elife-70779-fig8-data2.xlsx-Raw_enrichment_results-Unnamed_1429
Caption: of the adjusted p-value of each term. See also Figure 8—source data 1 and **Figure 8—source data 2**  Enrichment results of the genes in the consensus module (colored ‘turquoise’)

Genes (158): CTCF, TLN2, HSD11B1L, MAGEL2, C20orf203, FOXRED2, BTBD1, CBFA2T3, RLIM, LARGE1, KCNH6, TRIM69, NUMBL, STEEP1, RPTOR, STS, HTR2C, RMC1, DENND6B, UBE3B, NUP50, TOX2, CIPC, ZNF587B, SLC66A2, PSMD12, CES4A, TMUB2, PTPRS, JPT1, SHROOM2, MXRA7, FKRP, DPF1, SACK1G, APMAP, ALG12, BABAM1, BICDL2, SEPTIN5, TMEM145, GRP, ASB16, NPEPPS, MACROD2, PDHA1, BFSP1, ACOT4, TRMT2B, UNKL, PALM3, MAP3K9, CPLX3, SLC27A2, PRMT5, QTGAL, DKC1, HS3ST3B1, YJEFN3, PHOSPHO1, ZNF69, ZNF134, GID8, AP1B1, TMEM38A, PRDM15, SPNS2, VPS53, UBFD1, SUPT16H, ATP6V0A1, ZSCAN1, UBE2L3, MYBBP1A, NLGN4X, ACR, TMEM97, CLCN5, RBBP7, PSMD3, HCCS, FBXL19, GLT1D1, EEF1A2, ELK1, CBX7, CSNK2A1, ALPK3, NIPSNAP1, FTSJ1, TTC19, LRRN4, APP, COQ6, ZCCHC12, SPOP, RTL10, PRR15L, IFT38, NUP93, TFF3, ST8SIA3, SGSM1, GPR176, TUBGCP4, BCAS3, PTPRA, TOX4, PKNOX1, SLC9A7, G6PD, UBXN6, ARMCX1, CRHR1, ZNF772, PSMC4, CARM1, EIF4ENIF1, LRRC37B, FGD1, SNAP29, UBQLN2, TNFSF9, RASGRP1, PRMT7, NDRG4, PKMYT1, KCND1, REPS2, ZNF441, ARL17A, HAP1, B4GALT6, AARS1, OPA3, LGMN, GPRASP2, TMEM186, ZCCHC18, NFE2L1, CORO7, KPNB1, PPP5C, TMX4, MYADM, LAMP5, ZNF675, VSTM2L, JSRP1, HERC1, NAGPA, MBTPS1, DNAL4, MAP1A, DRP2, MAGIX, POLR2E, ZNF821
Column: elife-70779-fig8-data2.xlsx-Raw_enrichment_results-Unnamed_1430
Caption: of the adjusted p-value of each term. See also Figure 8—source data 1 and **Figure 8—source data 2**  Enrichment results of the genes in the consensus module (colored ‘turquoise’)

Genes (154): PPM1F, PAK5, MEGF8, LIN52, GABPB1, STX1B, NFE2L1, CARMIL2, B9D1, GNRH2, KLHL10, GNB1L, GRK3, GOT2, ATXN7L3, JMJD6, NHS, NXPH3, PGRMC1, HSDL1, UBE2Z, LONP1, SLC9A5, U2AF1, WDR44, RBM23, SLC37A1, GIT2, PLCXD1, ZSCAN18, FLRT3, PLCB1, CHRNA4, CDH24, RGS6, ZNF551, NEDD4L, MRPL10, KPNB1, NEFH, ADAMTS5, KPNA2, PISD, COASY, HCCS, TMEM132D, ARL2BP, SLX4, CSNK1G1, ARMCX3, VMA12, ALG1, SYP, SIN3B, NTRK3, RHOT1, DENND6B, FAM117A, ARHGAP35, GAREM1, SPPL2C, TINCR, ANKRD29, LINGO3, RNF152, EIF2AK4, POLR3F, TMUB2, ZDHHC22, STMN3, TM6SF1, SH3KBP1, ABHD8, CHGA, CLCN7, LPIN2, ALOX15, ZNF213, DMWD, P2RX6, GLOD4, ZNF878, DCTN5, ZNF780B, CBARP, ZNF630, PNMA1, ULK3, TMEM35A, CILP2, REPS2, NECAB3, PPIP5K1, SHROOM2, SMPD3, GPRASP3, CLDN6, CENPV, RNF113A, MCOLN1, VAC14, RASD2, STS, MSL1, MPP1, YIPF2, MSL3, CACNG7, NF2, SPINT2, FSIP1, MAGED2, BAIAP2, EBP, PSMD7, GGA3, EGLN2, NPTXR, PRKACA, SBF1, NEXMIF, ZNF549, TPM1, PMM2, AMER1, CCDC47, ZNF778, USP11, SYNGR1, NDN, DNAJA3, TIPE1, RADX, ENTPD6, RAB2B, IKBKG, TP53BP1, GRIPAP1, SCRT2, GDAP1L1, CACNG2, PNMA8A, ARVCF, ZNF814, ZNF681, NSF, SIRAL2, TTI1, RBFA, METTL2A, MYBBP1A, NUDT10, TIMM8A, SORD
Column: elife-70779-fig8-data2.xlsx-Raw_enrichment_results-Unnamed_1431
Caption: of the adjusted p-value of each term. See also Figure 8—source data 1 and **Figure 8—source data 2**  Enrichment results of the genes in the consensus module (colored ‘turquoise’)

Genes (156): SNURF, GGT7, MBOAT7, DLGAP1, SLC24A3, ZCCHC12, SPOP, OR1F1, GRB2, PHOSPHO1, DDA1, ZNF416, MPP1, PYGB, KCTD17, MAPK8IP3, ATXN7L3, GLG1, METTL22, MSL3, TRO, NPAS1, ZNF780A, SP6, RTL10, EEF1A2, SEZ6L, CNFN, DNAJC5, LAMP5, SNPH, PKNOX1, TBC1D25, WNT3, CDH8, PRPS2, CLCN4, MLLT1, GPR176, DMXL2, FAM156A, UBE2Z, DEPDC5, ATRX, KAT7, MGRN1, TNFRSF11A, HSD11B2, SARM1, TINCR, CPNE7, TBKBP1, BICDL2, GRP, STEEP1, BUB1B, DUOX2, PVALEF, SAFB, EFNA2, UBOX5, ZNF563, FAM171A2, YWHAH, RAI2, PNMA8B, TIMM29, ARSG, BFSP1, RAPGEFL1, ADAD2, PVALB, ERVK3-1, TMPRSS9, OCEL1, TLK2, MLX, ALOX15, NIPSNAP1, PBX4, MOAP1, SHROOM2, RWDD2B, ZNF410, SYNDIG1L, FTSJ1, SLC32A1, MRM3, TBC1D8B, RNF112, PARD6A, ZC3H12B, KCNK15, ZSCAN2, ZSCAN1, B9D2, PRMT5, ZNF726, CCDC120, TMEM255A, ANKEF1, TCEAL1, TTC39C, PLCB4, CDH3, CAMSAP3, RIMBP2, ASXL3, CALB2, NHS, RTN4R, GH1, NLGN4X, ZNF154, BRCC3, ATP2A2, CKMT1B, BEX5, ZNF668, CBX7, SLC7A4, CA12, PPP6R2, ZNF41, CATSPERG, CACNA1F, CHP2, RRP1B, CCDC157, ACLY, DET1, PSMD11, MAP7D2, ZNF287, NGB, ARL17A, MAP1A, USP7, GTSE1, MAPK8IP2, DCAF4, ADGRL1, CX3CL1, TOX4, MYPOP, SLC7A8, ARMCX1, MGAT3, MFSD11, ZNF280B, ADNP2, WDR4, FAM219B, PIF1, GLTPD2, TRAP1
Column: elife-70779-fig8-data2.xlsx-Raw_enrichment_results-Unnamed_1432
Caption: of the adjusted p-value of each term. See also Figure 8—source data 1 and **Figure 8—source data 2**  Enrichment results of the genes in the consensus module (colored ‘turquoise’)

Genes (159): PKNOX1, CDK5R1, RUNDC3A, ZNF74, HAPSTR1, ZNF263, RBBP9, TMPRSS6, MEAK7, TMED8, CERK, PRSS8, CKMT1A, CDH7, MESP1, ZIK1, STRC, C1GALT1C1, CYB561, RPRML, FKBP1A, SYNGR1, ZFYVE1, BRCC3, NSF, ZNF671, GLYR1, SYN3, PSPN, CALM3, FBXW9, ZFY, TMEM191C, PORCN, SCML2, FRMPD4, ARHGDIA, REXO1, MTFMT, DISP2, SNAP25, GNG7, MRPL10, CDC6, STS, CCT8, TMSB15A, EVPL, TRAPPC2, PRKCB, BEAN1, RAI2, ARMCX3, FAHD1, LYSMD2, PDXK, ARVCF, EIF2AK4, CDH24, MEIOC, FAM161B, MIEF1, NANP, MGAT5B, ELFN2, PGK1, AKAIN1, PPP1R3E, GLTPD2, MAGEH1, ZNRF1, ATP6V0D1, GGN, YWHAB, PNPO, MAGIX, MMP17, RNF215, CIAPIN1, HSD11B1L, SLC1A6, ZNF213, NF2, FAM117A, ANAPC7, AFG2B, ARMCX2, CCDC144A, CABYR, GSS, SLC47A1, RETREG3, TANGO6, RNF152, HERC1, PHOSPHO1, TMEM186, NOVA2, COG1, PLD6, ACTR5, LENG9, GNAZ, VSTM2B, STMN3, DHPS, ITGA3, PHLDB3, ZNF592, BABAM1, GFOD2, SAFB, MINK1, PPIP5K1, ZSCAN22, NALF2, SYN1, RPP25, SHANK3, ATP1A3, USP27X, ZNF512B, MAP3K10, U2AF1, LRRC37A3, NKRF, FRMPD3, FASTKD5, WDR13, NAA20, TBC1D8B, LTBP2, GABRB3, CLEC4G, SHC2, HCCS, EIF1AX, PHLPP2, ZNF14, YWHAH, PAK5, UNC79, LAMP5, BBC3, ZSCAN18, NXPH3, KCTD17, ABR, SPATA2L, GTPBP3, REM2, ZNF385C, TSPYL2, NOL4, SBF1, ADCY9, ASPHD2, MSL3, SMARCA4
Column: elife-70779-fig8-data2.xlsx-Raw_enrichment_results-Unnamed_1433
Caption: of the adjusted p-value of each term. See also Figure 8—source data 1 and **Figure 8—source data 2**  Enrichment results of the genes in the consensus module (colored ‘turquoise’)

Paper: PMC9005191 (part 116 of 167)
